Paper: PMC10086740
Source: Rummagene, which extracts columns of genes from supplementary tables. Genes are given as human symbols even where the study used another organism, and not in the table's order.

Column: ijbsv19p1616.nxml--Primers
Caption: qPCR was conducted as previously described **1**  PCR primer sequencesMETTL3RAC3FTOALKBH5VEGFAGAPDH
Genes (6): ALKBH5 FTO GAPDH METTL3 RAC3 VEGFA
